Paper: PMC3866250
Source: Rummagene, which extracts columns of genes from supplementary tables. Genes are given as human symbols even where the study used another organism, and not in the table's order.

Column: pone.0083756.s006.docx-0-RNA
Caption: Volcano plot data comparing WD + O versus WD + D fed mice. Volcano plots were prepared as described in Methods using software at (http://www.metaboanalyst.ca). This table represents the data used to construct Figure 3B.(DOCX)  Click here for additional data file
Genes (5): CCL2, TLR4, SCD, CYBB, CD68
